Paper: PMC9386984
Gene lists read by software from the paper's tables and supplementary files (Rummagene). Names were converted to human gene symbols, whatever the organism studied; row order is not kept.

Column: 12864_2022_8681_MOESM6_ESM.csv--hgnc_symbol; 12864_2022_8681_MOESM4_ESM.csv--hgnc_symbol; 12864_2022_8681_MOESM5_ESM.csv--hgnc_symbol
Caption: for these genes for each sample via each method (Methods, Supplementary Tables S5 and **S6**)  Additional file 6 Supplementary Table S6
Genes (36): VEGFA, CCNE1, CCND1, MET, WWOX, PRKCI, TP53, CCSER1, FGF19, MACROD2, ERBB2, PTPRD, CDK6, FHIT, KRAS, FGF4, MYB, MDM2, GATA4, EPHB6, ATM, MYC, RBFOX1, PARD3B, KLF5, GATA6, RUNX1, FGF3, CDKN2A, MCL1, FGFR2, PDE4D, ARID1A, PRKN, EGFR, SMAD4

Column: 12864_2022_8681_MOESM8_ESM.csv--hgnc_symbol
Caption: 36, it is notable that 13 genes harbour FAST-SeqS loci (Supplementary Tables S7 and **S8**)  Additional file 8 Supplementary Table S8
Genes (13): RUNX1, PDE4D, PRKN, FHIT, WWOX, PTPRD, MACROD2, MET, PARD3B, CDK6, ATM, RBFOX1, CCSER1
